Paper: PMC8419317 (part 3 of 3)
Source: Rummagene, which extracts columns of genes from supplementary tables. Genes are given as human symbols even where the study used another organism, and not in the table's order.

Column: Table_1.xlsx-Group_C_n_145-Group_C_DEGs_in_both_IFN-λ4-GFP_and_IFN-λ4-GFP-IFNLR1KO_n_145_Sum_of_H_and_I
Caption: +/-≥ 1.5, n=2880; this set was used for further comparative analyses (Figure S2 and **Table S1**)  Click here for additional data file
Genes (97): ADGRD1, AHNAK, ALPL, ARAP3, ARG1, ARHGAP40, BICC1, BIRC7, CA9, CCL20, CCN2, CD52, CELA3A, CELA3B, CENPT, CLDN14, CP, CPNE7, DEPP1, DOCK11, ECM1, EGLN3, FGFR2, FOS, FSD1, FST, G6PC1, GDAP1L1, GIPR, GLUD1, GLUD2, GPX8, GSTT2, GSTT2B, HAL, HBA2, HCAR2, HTR1D, HTR7, IFNL4, IGFBP1, IGFBP2, IL15RA, IP6K3, ITGA3, ITGA5, IZUMO1, KCNK12, KIAA1549L, LCK, LCN15, LDLRAD2, LIPH, LOXL2, LOXL4, MAPK15, MEI1, MTMR11, NDRG1, NGFR, NPPC, OLFML1, OSBPL7, OTOF, PABPC1L, PAX9, PCOLCE2, PDCD1, PLP1, PRAME, RBPMS2, ROBO4, RPS6KA2, RSPO1, SERPINE1, SETBP1, SLC12A3, SLC28A1, SLC5A4, SMARCD3, SNCG, SOD3, SORL1, SPINK1, SPRED3, SYNPO, SYT15, SYT7, TCAF2, TFF1, TFPI2, TNS1, TUBB1, VNN1, YPEL4, ZMYND10, ZNF608

Column: Table_1.xlsx-Group_C_n_145-Unnamed_1
Caption: +/-≥ 1.5, n=2880; this set was used for further comparative analyses (Figure S2 and **Table S1**)  Click here for additional data file
Genes (105): ADGRD1, AHNAK, ALPL, ARAP3, ARG1, ARHGAP40, BICC1, BIRC7, CA9, CCL20, CCN2, CD52, CELA3A, CELA3B, CENPT, CLDN14, CP, CPNE7, DEPP1, DOCK11, ECM1, EGLN3, FGFR2, FOS, FSD1, FST, G6PC1, GDAP1L1, GIPR, GLUD1, GLUD2, GPX8, GSTT2, GSTT2B, HAL, HBA2, HCAR2, HTR1D, HTR7, IFNL4, IGFBP1, IGFBP2, IL15RA, IP6K3, ITGA3, ITGA5, IZUMO1, KCNK12, KIAA1549L, LCK, LCN15, LDLRAD2, LIPH, LOXL2, LOXL4, MAPK15, MEI1, MT-ATP6, MT-ATP8, MT-CO3, MT-CYB, MT-ND4, MT-ND4L, MT-ND5, MT-ND6, MTMR11, NDRG1, NGFR, NPPC, OLFML1, OSBPL7, OTOF, PABPC1L, PAX9, PCOLCE2, PDCD1, PLP1, PRAME, RBPMS2, ROBO4, RPS6KA2, RSPO1, SERPINE1, SETBP1, SLC12A3, SLC28A1, SLC5A4, SMARCD3, SNCG, SOD3, SORL1, SPINK1, SPRED3, SYNPO, SYT15, SYT7, TCAF2, TFF1, TFPI2, TNS1, TUBB1, VNN1, YPEL4, ZMYND10, ZNF608

Column: Table_1.xlsx-Group_E_n_766-Group_E_DEGs_in_IFN-λ4-GFP_and_IFN-λ3-GFP_n_766
Caption: +/-≥ 1.5, n=2880; this set was used for further comparative analyses (Figure S2 and **Table S1**)  Click here for additional data file
Genes (551): ABHD12B, ACHE, ADAM21, ADAM9, ADAMTS7, ADAMTS9, ADAR, ADGRB1, ADGRB2, ADGRE2, ADGRF4, ADGRL1, ADPRH, AGAP2, AGR2, ALDH1L2, ALPI, AMOT, ANGPTL1, ANGPTL6, ANO3, ANO5, ANOS1, ANXA10, ANXA13, APH1B, APOD, APOL3, APOL4, APOL6, AQP12A, AQP12B, AQP3, AQP7, ARAP2, ARC, ARHGAP9, ARID5B, ASPHD2, ASPN, ATG4A, ATP10D, ATP1B2, ATP2A3, B2M, BATF2, BCL11B, BCO1, BEST1, BEX2, BHLHE41, BIK, BLZF1, BRSK1, BST2, BTN3A3, C17orf67, C1R, C1S, C4orf33, C6orf62, CACHD1, CACNA1H, CACNB1, CALCRL, CALY, CAPN5, CASP1, CCDC116, CCDC136, CCDC152, CCDC194, CCDC88B, CCL22, CCL28, CCND2, CCNO, CCR1, CD248, CD274, CD82, CDC42EP5, CDCP1, CDH16, CDKL4, CDYL2, CERS5, CETP, CFAP99, CGN, CHRDL2, CIDEC, CILP2, CIMAP1B, CLDN3, CMPK2, CMTR1, CPLX2, CPNE8, CRABP2, CREB5, CSF1, CSTA, CTDSPL, CTSO, CTSS, CXCR4, CYP21A2, CYP26B1, CYP2B6, CYP4F2, DDX60, DDX60L, DGKH, DHX58, DLG4, DLX3, DNAJB13, DNAJB5, DTX3L, DUSP6, DUSP8, DYRK3, EBF4, EDN1, EEF1A1, EEF1A2, EGR1, EGR2, EHD4, EIF2AK2, EIF4B, ELF4, ELF5, ELFN1, EMID1, EMP1, EMP3, ENOX1, ENTPD8, EPHB1, EPS8L1, EPSTI1, ERO1B, ERRFI1, ESPNL, ETV7, FABP1, FAM78A, FAM89A, FBLN5, FBXO16, FBXO39, FHL1, FILIP1L, FMNL1, FNDC11, FOLR1, FOXO6, FOXP2, FRZB, GABBR1, GABRG1, GAL3ST4, GALNT16, GATA5, GBP1, GBP2, GBP3, GIMAP2, GMFG, GNG7, GPD1, GPR158, GPR63, GPSM3, GRIN1, GRIN2D, GRIP2, GSDMA, GTPBP2, H4C3, HAP1, HCST, HDX, HELZ2, HERC5, HERC6, HES4, HEY1, HEYL, HID1, HIVEP3, HLA-A, HLA-B, HLA-C, HLA-DPA1, HLA-E, HLA-F, HLA-G, HOXA10, HOXA11, HOXD1, HPSE, HRC, HRK, HS3ST5, HSH2D, HSPA2, HSPB8, HSPG2, IER5L, IFI16, IFI27, IFI27L2, IFI35, IFI44, IFI44L, IFI6, IFIH1, IFIT1, IFIT2, IFIT3, IFIT5, IFITM1, IFITM2, IFITM3, IGFN1, IL10RA, IL12RB1, IL15, IL21R, IL23A, IL23R, IL2RG, IL3RA, ILDR2, INKA1, INPP5J, IQSEC2, IRF1, IRF9, ISG15, ISG20, ITGA9, ITGAX, JAG2, KBTBD11, KCNAB1, KCNK3, KCNK6, KCNQ1, KCNS1, KIAA0040, KIAA0513, KIF1A, KIF21B, KLC3, KLHDC7B, KRT17, LAIR1, LAMP3, LAP3, LAPTM5, LARP6, LCN2, LDOC1, LEAP2, LGALS3BP, LGALS7, LGALS7B, LGALS9, LIPA, LMO3, LMTK3, LMX1B, LPAR5, LRP10, LRRC31, LTBP1, LUZP1, LY6E, LYSMD2, LYZ, LZTS1, MAF, MAN1C1, MAP2, MAP7, MAPRE3, MCAM, MCEMP1, MED12L, MEIS3, METRNL, MFSD2A, MFSD6, MGAM2, MID2, MMP13, MMP3, MMP9, MPPED1, MSI1, MST1R, MT1F, MT1G, MT1M, MUC12, MUC3A, MX1, MX2, MYLIP, MYO15B, MYO1A, MYO1G, NAPA, NBDY, NCAM1, NEURL3, NFATC1, NHERF4, NIBAN1, NKD2, NKX3-2, NLRC5, NMI, NOD2, NOTCH1, NPHS1, NR1I2, NR4A3, NTNG2, NUDT14, NUDT9, NXPH4, OAS1, OAS2, OAS3, OASL, OBSCN, OGFR, OLAH, OLFM2, OMD, OR2A4, OSCAR, OXT, P2RX1, P2RY6, PAK1, PAPPA2, PARM1, PARP10, PARP12, PARP14, PARP15, PARP8, PARP9, PATL2, PCDH1, PCDH9, PCDHB10, PCDHB6, PCDHB9, PCDHGA1, PCED1B, PDGFA, PDGFD, PDIA2, PDX1, PDZK1IP1, PEAR1, PGLYRP2, PHYHIP, PIK3AP1, PIK3R3, PIM1, PLA1A, PLA2G4C, PLAAT4, PLAC1, PLCB2, PLCH2, PLEKHA4, PLPPR2, PLSCR1, PML, PNMA6A, PNPT1, PPM1K, PPP1R14D, PPP1R1A, PPP2R2C, PPP2R5B, PRB3, PRKCE, PRKCH, PRKD2, PROCR, PRODH, PSMB8, PSMB9, PSME2, PSTPIP2, PTPN7, RAB19, RAB39B, RAB9B, RAPGEF3, RASGRP3, RASSF2, RBM47, REC8, RENBP, RHBDL2, RIGI, RNASEL, RNF213, RNF223, RNF31, ROR1, RPS3A, RRAD, RRAGD, RSAD2, RTP4, RUFY4, SAMD9, SAMD9L, SAMHD1, SCARF2, SCN3B, SCN4A, SDC3, SELENOM, SELENON, SELL, SEPTIN5, SERPINA3, SERPINB8, SERTAD1, SHD, SHFL, SHISA5, SIRPA, SLC15A3, SLC16A12, SLC17A1, SLC17A7, SLC22A11, SLC25A41, SLC2A8, SLC35E4, SLC37A1, SLC6A12, SLC8A2, SLC9A1, SLFN5, SMPD1, SMPDL3B, SMTNL1, SNPH, SP100, SP110, SP140, SP6, SPINT1, SPP1, SPX, STAT1, STAT2, STX3, SV2A, SYCP3, TAP1, TAP2, TAPBP, TBX1, TBXA2R, TCIM, TCN2, TDRD7, TICAM1, TLE2, TLR1, TLR3, TLR6, TMED6, TMEM121, TMEM140, TMEM150B, TMEM150C, TMEM151A, TMEM154, TMEM217, TMEM229B, TMEM54, TMEM86A, TMTC2, TNFRSF12A, TNFRSF1B, TNFRSF4, TNFSF9, TNNT1, TPBG, TRANK1, TRIB2, TRIM14, TRIM21, TRIM22, TRIM25, TRIM38, TRIM5, TRIM56, TRIM69, TRPM2, TRPV3, TSC22D3, TTC39A, TYMP, UBA7, UBE2L6, UGT2B4, ULBP1, ULBP3, ULK2, UNC13A, UNC5B, USH1G, USP18, VANGL2, VCAN, VNN2, VSIR, VWA3A, VWA5A, VWA5B2, WNT11, WNT7B, XAF1, ZBP1, ZFHX4, ZNF385A, ZNF385B, ZNF423, ZNF467, ZNF541, ZNF704, ZNF707, ZNFX1

Column: Table_1.xlsx-Group_E_n_766-Unnamed_1
Caption: +/-≥ 1.5, n=2880; this set was used for further comparative analyses (Figure S2 and **Table S1**)  Click here for additional data file
Genes (551): ABHD12B, ACHE, ADAM21, ADAM9, ADAMTS7, ADAMTS9, ADAR, ADGRB1, ADGRB2, ADGRE2, ADGRF4, ADGRL1, ADPRH, AGAP2, AGR2, ALDH1L2, ALPI, AMOT, ANGPTL1, ANGPTL6, ANO3, ANO5, ANOS1, ANXA10, ANXA13, APH1B, APOD, APOL3, APOL4, APOL6, AQP12A, AQP12B, AQP3, AQP7, ARAP2, ARC, ARHGAP9, ARID5B, ASPHD2, ASPN, ATG4A, ATP10D, ATP1B2, ATP2A3, B2M, BATF2, BCL11B, BCO1, BEST1, BEX2, BHLHE41, BIK, BLZF1, BRSK1, BST2, BTN3A3, C17orf67, C1R, C1S, C4orf33, C6orf62, CACHD1, CACNA1H, CACNB1, CALCRL, CALY, CAPN5, CASP1, CCDC116, CCDC136, CCDC152, CCDC194, CCDC88B, CCL22, CCL28, CCND2, CCNO, CCR1, CD248, CD274, CD82, CDC42EP5, CDCP1, CDH16, CDKL4, CDYL2, CERS5, CETP, CFAP99, CGN, CHRDL2, CIDEC, CILP2, CIMAP1B, CLDN3, CMPK2, CMTR1, CPLX2, CPNE8, CRABP2, CREB5, CSF1, CSTA, CTDSPL, CTSO, CTSS, CXCR4, CYP21A2, CYP26B1, CYP2B6, CYP4F2, DDX60, DDX60L, DGKH, DHX58, DLG4, DLX3, DNAJB13, DNAJB5, DTX3L, DUSP6, DUSP8, DYRK3, EBF4, EDN1, EEF1A1, EEF1A2, EGR1, EGR2, EHD4, EIF2AK2, EIF4B, ELF4, ELF5, ELFN1, EMID1, EMP1, EMP3, ENOX1, ENTPD8, EPHB1, EPS8L1, EPSTI1, ERO1B, ERRFI1, ESPNL, ETV7, FABP1, FAM78A, FAM89A, FBLN5, FBXO16, FBXO39, FHL1, FILIP1L, FMNL1, FNDC11, FOLR1, FOXO6, FOXP2, FRZB, GABBR1, GABRG1, GAL3ST4, GALNT16, GATA5, GBP1, GBP2, GBP3, GIMAP2, GMFG, GNG7, GPD1, GPR158, GPR63, GPSM3, GRIN1, GRIN2D, GRIP2, GSDMA, GTPBP2, H4C3, HAP1, HCST, HDX, HELZ2, HERC5, HERC6, HES4, HEY1, HEYL, HFE, HID1, HIVEP3, HLA-A, HLA-B, HLA-C, HLA-DPA1, HLA-E, HLA-F, HLA-G, HOXA10, HOXA11, HOXD1, HPSE, HRC, HRK, HS3ST5, HSH2D, HSPA2, HSPB8, HSPG2, IER5L, IFI16, IFI27, IFI27L2, IFI35, IFI44, IFI44L, IFI6, IFIH1, IFIT1, IFIT2, IFIT3, IFIT5, IFITM1, IFITM2, IFITM3, IGFN1, IL10RA, IL12RB1, IL15, IL21R, IL23A, IL23R, IL2RG, IL3RA, ILDR2, INKA1, INPP5J, IQSEC2, IRF1, IRF9, ISG15, ISG20, ITGA9, ITGAX, JAG2, KBTBD11, KCNAB1, KCNK3, KCNK6, KCNQ1, KCNS1, KIAA0040, KIAA0513, KIF1A, KIF21B, KLC3, KLHDC7B, KRT17, LAIR1, LAMP3, LAP3, LAPTM5, LARP6, LCN2, LDOC1, LEAP2, LGALS3BP, LGALS7, LGALS7B, LGALS9, LIPA, LMO3, LMTK3, LMX1B, LPAR5, LRP10, LRRC31, LTBP1, LUZP1, LY6E, LYSMD2, LYZ, LZTS1, MAF, MAN1C1, MAP2, MAP7, MAPRE3, MCAM, MCEMP1, MED12L, MEIS3, METRNL, MFSD2A, MFSD6, MGAM2, MID2, MMP13, MMP3, MMP9, MPPED1, MSI1, MST1R, MT1F, MT1G, MT1M, MUC12, MUC3A, MX1, MX2, MYLIP, MYO15B, MYO1A, MYO1G, NAPA, NBDY, NCAM1, NEURL3, NFATC1, NHERF4, NIBAN1, NKD2, NKX3-2, NLRC5, NMI, NOD2, NOTCH1, NPHS1, NR1I2, NR4A3, NTNG2, NUDT14, NUDT9, NXPH4, OAS1, OAS2, OAS3, OASL, OBSCN, OGFR, OLAH, OLFM2, OMD, OR2A4, OSCAR, OXT, P2RX1, P2RY6, PAK1, PAPPA2, PARM1, PARP10, PARP12, PARP14, PARP15, PARP8, PARP9, PATL2, PCDH1, PCDH9, PCDHB10, PCDHB6, PCDHB9, PCDHGA1, PCED1B, PDGFA, PDGFD, PDIA2, PDX1, PDZK1IP1, PEAR1, PGLYRP2, PHYHIP, PIK3AP1, PIK3R3, PIM1, PLA1A, PLA2G4C, PLAAT4, PLAC1, PLCB2, PLCH2, PLEKHA4, PLPPR2, PLSCR1, PML, PNMA6A, PNPT1, PPM1K, PPP1R14D, PPP1R1A, PPP2R2C, PPP2R5B, PRB3, PRKCE, PRKCH, PRKD2, PROCR, PRODH, PSMB8, PSMB9, PSME2, PSTPIP2, PTPN7, RAB19, RAB39B, RAB9B, RAPGEF3, RASGRP3, RASSF2, RBM47, REC8, RENBP, RHBDL2, RIGI, RNASEL, RNF213, RNF223, RNF31, ROR1, RPS3A, RRAD, RRAGD, RSAD2, RTP4, RUFY4, SAMD9, SAMD9L, SAMHD1, SCARF2, SCN3B, SCN4A, SDC3, SELENOM, SELENON, SELL, SERPINA3, SERPINB8, SERTAD1, SHD, SHFL, SHISA5, SIRPA, SLC15A3, SLC16A12, SLC17A1, SLC17A7, SLC22A11, SLC25A41, SLC2A8, SLC35E4, SLC37A1, SLC6A12, SLC8A2, SLC9A1, SLFN5, SMPD1, SMPDL3B, SMTNL1, SNPH, SP100, SP110, SP140, SP6, SPINT1, SPP1, SPX, STAT1, STAT2, STX3, SV2A, SYCP3, TAP1, TAP2, TAPBP, TBX1, TBXA2R, TCIM, TCN2, TDRD7, TICAM1, TLE2, TLR1, TLR3, TLR6, TMED6, TMEM121, TMEM140, TMEM150B, TMEM150C, TMEM151A, TMEM154, TMEM217, TMEM229B, TMEM54, TMEM86A, TMTC2, TNFRSF12A, TNFRSF1B, TNFRSF4, TNFSF9, TNNT1, TPBG, TRANK1, TRIB2, TRIM14, TRIM21, TRIM22, TRIM25, TRIM38, TRIM5, TRIM56, TRIM69, TRPM2, TRPV3, TSC22D3, TTC39A, TYMP, UBA7, UBE2L6, UGT2B4, ULBP1, ULBP3, ULK2, UNC13A, UNC5B, USH1G, USP18, VANGL2, VCAN, VNN2, VSIR, VWA3A, VWA5A, VWA5B2, WNT11, WNT7B, XAF1, ZBP1, ZFHX4, ZNF385A, ZNF385B, ZNF423, ZNF467, ZNF541, ZNF704, ZNF707, ZNFX1

Column: Table_1.xlsx-Group_F_n_740-Group_F_DEGs_in_IFN-λ4-GFP_and_IFN-λ3-GFP_but_with_1_5_FC_in_IFN-λ3-GFP_n_740
Caption: +/-≥ 1.5, n=2880; this set was used for further comparative analyses (Figure S2 and **Table S1**)  Click here for additional data file
Genes (565): AAK1, AARS1, ABCC10, ABCD1, ABRAXAS1, ACBD7, ACO1, ACOT7, ACP2, ACSBG2, ACSL1, ACSL4, ACSL6, ACVR2B, ACY3, ADAMTSL5, ADM2, AGA, AGBL2, AKNA, AKR1C2, ALDH1L1, ALPK1, ANKRD1, ANTXR2, ANXA3, AP5B1, APOBEC3G, ARB2A, ARHGAP18, ARHGAP27, ARHGEF19, ARHGEF2, ARHGEF35, ARHGEF5, ARRDC4, ATAD2, ATF5, ATF6B, ATP6V0D1, AXL, B3GAT3, B3GNT3, B3GNT8, B4GALNT3, BCO2, BMP4, BRI3BP, BTN3A1, BUB1B, C12orf57, C2CD2L, C3orf62, C4A, C4B, C6orf132, CA14, CALCOCO1, CARMIL2, CAVIN2, CC2D1A, CCDC149, CCDC183, CCND3, CCNG1, CCNP, CD55, CD74, CDCA7, CDCA7L, CDH1, CDK18, CDK2AP2, CEBPZOS, CENPF, CENPH, CETN3, CFAP126, CFB, CGNL1, CHADL, CHCHD10, CHEK1, CHPF, CHPF2, CHRNB2, CISH, CITED2, CLCF1, CLCN4, CLDND2, CLN8, CLSTN3, CMTM4, COBL, COMP, COPE, CPB2, CPED1, CPLX1, CPOX, CRACDL, CRELD1, CRELD2, CRYAA, CSRNP2, CSRP2, CTBS, CYB561, CYB561D1, CYB561D2, CYB5R2, CYLD, CYP24A1, CYP2J2, CYP4F12, DAGLA, DDIT3, DDO, DDX3X, DEF6, DGKA, DGKQ, DGLUCY, DHFR, DISP1, DIXDC1, DNAH17, DNAJB11, DNAJB9, DNAJC10, DNASE2, DPH5, DPYSL2, DRC9, DUSP1, DUSP18, DUT, ECE1, EDEM1, EGR3, EIF2A, EIF2S3, EIF3E, EIF3L, EMP2, ENC1, ENPP3, EPAS1, EPB41L2, EPHA10, EPO, ERAP1, ERMP1, ERN1, ESAM, ETNK2, ETV6, EVI5L, F2RL1, FAAH, FABP5, FADS3, FAM13C, FARP1, FBL, FBLN7, FBXL16, FBXO6, FICD, FITM2, FMO5, FNDC4, FOSL1, FOXC1, FOXO1, FURIN, FXR1, FZD4, GAPDH, GAREM2, GATD1, GCAT, GCC1, GCSH, GDNF, GGT6, GINS4, GMPPA, GNB4, GNPAT, GPLD1, GPR157, GPR161, GPR39, GPRC5A, GPX3, GRAP, GRAPL, GRB10, GRINA, GRN, GSTA1, GTPBP1, H1-2, H1-3, H1-4, H1-5, H2AC11, H2AC21, H2AC6, H2BC13, H2BC15, H2BC4, H2BC5, H3C13, H3C4, H4C16, H4C8, HABP2, HADH, HBQ1, HELLS, HEPACAM, HK1, HK2, HKDC1, HM13, HMOX1, HNRNPA1, HNRNPA1L2, HNRNPA1L3, HPRT1, HS3ST3B1, HSF4, HSPA5, HSPD1, HYI, HYOU1, IARS2, ICAM2, ID1, IER3, IFI27L1, IGF2, IL1R1, IL22RA1, IMPA2, IMPDH2, INAVA, INHBE, INSIG2, IPO5, IPO7, IRX3, ISM2, KCNJ10, KCP, KDM4A, KIAA1217, KIF15, KNDC1, KNTC1, KRT80, KRTAP3-1, LAMC3, LDHA, LNPK, LONRF1, LOX, LPAR6, LPIN1, LRCH4, LRPPRC, LSM11, LSM5, LTA4H, LTBP4, MACROD2, MAD2L1, MALT1, MAN2B2, MANF, MAP3K14, MCM2, MCM4, MCM5, MCM6, MDK, MFAP3L, MFSD12, MICAL1, MID1, MIOX, MIS18A, MISP, MIXL1, MLKL, MMP14, MND1, MOB3C, MOCOS, MOGAT1, MORN4, MOV10, MPC1, MPP3, MPP7, MPPE1, MPZL2, MR1, MREG, MSLN, MTURN, MUC20, MVP, MYD88, MYO5A, MYOF, MZT1, NAGS, NAP1L1, NCDN, NCF2, NCOA7, NET1, NICOL1, NLE1, NMNAT1, NOA1, NOS3, NPDC1, NPIPA1, NPIPA2, NPIPA3, NPIPA5, NPIPA7, NPIPA8, NPIPA9, NPM1, NPW, NSA2, NUB1, NUCB2, NUDT4, ODAM, ORAI2, ORC1, OS9, OSBP2, P2RY2, PABIR3, PAQR8, PAWR, PCDHGA4, PCDHGB2, PCK2, PCLAF, PCNX3, PDE4D, PDIA3, PDIA4, PDLIM7, PEG10, PEG3, PERP, PGAP1, PGK1, PHF11, PHKA2, PHLDA2, PKD1, PLA2G2A, PLAC8, PLAUR, PLCG2, PLD1, PLIN2, PLPP5, PLPP7, PLPPR1, PLSCR4, PLXNB3, PNRC1, POU5F1, PPP1CC, PRIM1, PRKAG2, PRKCQ, PRR11, PRSS23, PRSS8, PSEN2, PSMB10, PYGL, QARS1, RAB11FIP4, RAB42, RAB4A, RAP1GAP, RBCK1, REEP6, RELB, REXO5, RGS19, RHBDD3, RIMBP3C, RIPK1, RNASET2, RNF144B, RNF187, RORC, RPA3, RPL21, RPL22, RPL3, RPL4, RPL5, RPL7, RPL7A, RPL9, RPLP0, RPS3, RPS6, RPS6KA3, RPS7, RPS8, RRM1, S100A11, S100A3, S1PR2, SALL4, SAT1, SATL1, SCARA3, SCARB2, SCGN, SCN9A, SDF2L1, SDSL, SEC61A1, SERPINA1, SERPINA11, SERPINA12, SERPINA5, SERPINA7, SERPING1, SESN2, SGMS2, SH2D5, SH3BGRL3, SH3BP2, SHBG, SIL1, SIM2, SLC13A3, SLC16A10, SLC16A6, SLC19A3, SLC22A15, SLC25A15, SLC25A28, SLC25A3, SLC25A35, SLC25A6, SLC2A2, SLC2A3, SLC35A4, SLC35B1, SLC38A10, SLC38A12, SLC38A2, SLC38A4, SLC39A10, SLC48A1, SLC66A1, SLC6A9, SLC7A11, SLCO4A1, SMAD9, SMARCA1, SMIM14, SMS, SMTN, SNX5, SOCS1, SORBS1, SP140L, SPC24, SPTLC3, STARD5, STING1, STXBP1, SYNE1, SYNGAP1, SYPL2, SYTL1, TACC2, TAPBPL, TENT5A, TERT, TFDP2, TGFB1, TIMM8A, TIMP1, TINAGL1, TLDC2, TMEM135, TMEM141, TMEM170B, TMEM200A, TMEM256, TMEM268, TMEM59L, TMEM62, TMEM82, TMEM97, TNFRSF10D, TNFSF10, TNFSF13, TNNI3, TNXB, TOMM20, TOR2A, TPSG1, TPT1, TRAPPC14, TRIB3, TRIM26, TRIM31, TRIM54, TRIM62, TRPM4, TSPAN15, TSPAN5, TSPYL2, TTBK1, TTC17, UGT2B10, UNC119B, UNC93B1, UNG, UPK3A, VGF, VLDLR, VPS9D1, VSIG2, WARS1, WDR25, WDR45, WHRN, WNT6, WWC3, XPNPEP3, XRCC2, XRRA1, ZAN, ZBTB20, ZBTB42, ZFHX2, ZFYVE27, ZG16B, ZIC5, ZNF703, ZNF75D

Column: Table_1.xlsx-Group_F_n_740-Unnamed_1
Caption: +/-≥ 1.5, n=2880; this set was used for further comparative analyses (Figure S2 and **Table S1**)  Click here for additional data file
Genes (564): AAK1, AARS1, ABCC10, ABCD1, ABRAXAS1, ACBD7, ACO1, ACOT7, ACP2, ACSBG2, ACSL1, ACSL4, ACSL6, ACVR2B, ACY3, ADAMTSL5, ADM2, AGA, AGBL2, AKNA, AKR1C2, ALDH1L1, ALPK1, ANKRD1, ANTXR2, ANXA3, AP5B1, APOBEC3G, ARB2A, ARHGAP18, ARHGAP27, ARHGEF19, ARHGEF2, ARHGEF35, ARHGEF5, ARRDC4, ATAD2, ATF5, ATF6B, ATP6V0D1, AXL, B3GAT3, B3GNT3, B3GNT8, B4GALNT3, BCO2, BMP4, BRI3BP, BTN3A1, BUB1B, C12orf57, C2CD2L, C3orf62, C4A, C4B, C6orf132, CA14, CALCOCO1, CARMIL2, CAVIN2, CC2D1A, CCDC149, CCDC183, CCND3, CCNG1, CCNP, CD55, CD74, CDCA7, CDCA7L, CDH1, CDK18, CDK2AP2, CEBPZOS, CENPF, CENPH, CETN3, CFAP126, CFB, CGNL1, CHADL, CHCHD10, CHEK1, CHPF, CHPF2, CHRNB2, CISH, CITED2, CLCF1, CLCN4, CLDND2, CLN8, CLSTN3, CMTM4, COBL, COMP, COPE, CPB2, CPED1, CPLX1, CPOX, CRACDL, CRELD1, CRELD2, CRYAA, CSRNP2, CSRP2, CTBS, CYB561, CYB561D1, CYB561D2, CYB5R2, CYLD, CYP24A1, CYP2J2, CYP4F12, DAGLA, DDIT3, DDO, DDX3X, DEF6, DGKA, DGKQ, DGLUCY, DHFR, DISP1, DIXDC1, DNAH17, DNAJB11, DNAJB9, DNAJC10, DNASE2, DPH5, DPYSL2, DRC9, DUSP1, DUSP18, DUT, ECE1, EDEM1, EGR3, EIF2A, EIF2S3, EIF3E, EIF3L, EMP2, ENC1, ENPP3, EPAS1, EPB41L2, EPHA10, EPO, ERAP1, ERMP1, ERN1, ESAM, ETNK2, ETV6, EVI5L, F2RL1, FAAH, FABP5, FADS3, FAM13C, FARP1, FBL, FBLN7, FBXL16, FBXO6, FICD, FITM2, FMO5, FNDC4, FOSL1, FOXC1, FOXO1, FURIN, FXR1, FZD4, GAPDH, GAREM2, GATD1, GCAT, GCC1, GCSH, GDNF, GGT6, GINS4, GMPPA, GNB4, GNPAT, GPLD1, GPR157, GPR161, GPR39, GPRC5A, GPX3, GRAP, GRAPL, GRB10, GRINA, GRN, GSTA1, GTPBP1, H1-2, H1-3, H1-4, H1-5, H2AC11, H2AC21, H2AC6, H2BC13, H2BC15, H2BC5, H3C13, H3C4, H4C16, H4C8, HABP2, HADH, HBQ1, HELLS, HEPACAM, HK1, HK2, HKDC1, HM13, HMOX1, HNRNPA1, HNRNPA1L2, HNRNPA1L3, HPRT1, HS3ST3B1, HSF4, HSPA5, HSPD1, HYI, HYOU1, IARS2, ICAM2, ID1, IER3, IFI27L1, IGF2, IL1R1, IL22RA1, IMPA2, IMPDH2, INAVA, INHBE, INSIG2, IPO5, IPO7, IRX3, ISM2, KCNJ10, KCP, KDM4A, KIAA1217, KIF15, KNDC1, KNTC1, KRT80, KRTAP3-1, LAMC3, LDHA, LNPK, LONRF1, LOX, LPAR6, LPIN1, LRCH4, LRPPRC, LSM11, LSM5, LTA4H, LTBP4, MACROD2, MAD2L1, MALT1, MAN2B2, MANF, MAP3K14, MCM2, MCM4, MCM5, MCM6, MDK, MFAP3L, MFSD12, MICAL1, MID1, MIOX, MIS18A, MISP, MIXL1, MLKL, MMP14, MND1, MOB3C, MOCOS, MOGAT1, MORN4, MOV10, MPC1, MPP3, MPP7, MPPE1, MPZL2, MR1, MREG, MSLN, MTURN, MUC20, MVP, MYD88, MYO5A, MYOF, MZT1, NAGS, NAP1L1, NCDN, NCF2, NCOA7, NET1, NICOL1, NLE1, NMNAT1, NOA1, NOS3, NPDC1, NPIPA1, NPIPA2, NPIPA3, NPIPA5, NPIPA7, NPIPA8, NPM1, NPW, NSA2, NUB1, NUCB2, NUDT4, ODAM, ORAI2, ORC1, OS9, OSBP2, P2RY2, PABIR3, PAQR8, PAWR, PCDHGA4, PCDHGB2, PCK2, PCLAF, PCNX3, PDE4D, PDIA3, PDIA4, PDLIM7, PEG10, PEG3, PERP, PGAP1, PGK1, PHF11, PHKA2, PHLDA2, PKD1, PLA2G2A, PLAC8, PLAUR, PLCG2, PLD1, PLIN2, PLPP5, PLPP7, PLPPR1, PLSCR4, PLXNB3, PNRC1, POU5F1, PPP1CC, PRIM1, PRKAG2, PRKCQ, PRR11, PRSS23, PRSS8, PSEN2, PSMB10, PYGL, RAB11FIP4, RAB42, RAB4A, RAP1GAP, RBCK1, REEP6, RELB, REXO5, RGS19, RHBDD3, RIMBP3C, RIPK1, RNASET2, RNF144B, RNF187, RORC, RPA3, RPL21, RPL22, RPL3, RPL4, RPL5, RPL7, RPL7A, RPL9, RPLP0, RPS3, RPS6, RPS6KA3, RPS7, RPS8, RRM1, S100A11, S100A3, S1PR2, SALL4, SAT1, SATL1, SCARA3, SCARB2, SCGN, SCN9A, SDF2L1, SDSL, SEC61A1, SERPINA1, SERPINA11, SERPINA12, SERPINA5, SERPINA7, SERPING1, SESN2, SGMS2, SH2D5, SH3BGRL3, SH3BP2, SHBG, SIL1, SIM2, SLC13A3, SLC16A10, SLC16A6, SLC19A3, SLC22A15, SLC25A15, SLC25A28, SLC25A3, SLC25A35, SLC25A6, SLC2A2, SLC2A3, SLC35A4, SLC35B1, SLC38A10, SLC38A12, SLC38A2, SLC38A4, SLC39A10, SLC48A1, SLC66A1, SLC6A9, SLC7A11, SLCO4A1, SMAD9, SMARCA1, SMIM14, SMS, SMTN, SNX5, SOCS1, SOD2, SORBS1, SP140L, SPC24, SPTLC3, STARD5, STING1, STXBP1, SYNE1, SYNGAP1, SYPL2, SYTL1, TACC2, TAPBPL, TENT5A, TERT, TFDP2, TGFB1, TIMM8A, TIMP1, TINAGL1, TLDC2, TMC6, TMEM135, TMEM141, TMEM170B, TMEM200A, TMEM256, TMEM268, TMEM59L, TMEM62, TMEM82, TMEM97, TNFRSF10D, TNFSF10, TNFSF13, TNNI3, TNXB, TOMM20, TOR2A, TPSG1, TPT1, TRAPPC14, TRIB3, TRIM26, TRIM31, TRIM54, TRIM62, TRPM4, TSPAN15, TSPAN5, TSPYL2, TTBK1, TTC17, UGT2B10, UNC119B, UNC93B1, UNG, UPK3A, VGF, VLDLR, VPS9D1, VSIG2, WARS1, WDR25, WDR45, WHRN, WNT6, WWC3, XPNPEP3, XRCC2, XRRA1, ZAN, ZBTB20, ZBTB42, ZFHX2, ZFYVE27, ZG16B, ZIC5, ZNF703, ZNF75D

Column: Table_1.xlsx-Group_H_n_52-Unnamed_1
Caption: +/-≥ 1.5, n=2880; this set was used for further comparative analyses (Figure S2 and **Table S1**)  Click here for additional data file
Genes (32): ADGRD1, ARHGAP40, BICC1, CA9, ECM1, EGLN3, GDAP1L1, HAL, HBA2, HCAR2, HTR7, IZUMO1, KIAA1549L, LDLRAD2, MT-ATP6, MT-ATP8, MT-CO3, MT-CYB, MT-ND4, MT-ND4L, MT-ND5, MT-ND6, NDRG1, PABPC1L, PLP1, RSPO1, SLC5A4, TCAF2, TFF1, VNN1, YPEL4, ZMYND10

Column: Table_1.xlsx-Group_I_n_93-Table_S1I_DEGs_in_IFN-λ4-GFP_IFN-λ4-GFP-IFNLR1KO_and_IFN-λ3-GFP_n_93; Table_1.xlsx-Group_I_n_93-Unnamed_1
Caption: +/-≥ 1.5, n=2880; this set was used for further comparative analyses (Figure S2 and **Table S1**)  Click here for additional data file
Genes (73): AHNAK, ALPL, ARAP3, ARG1, BIRC7, CCL20, CCN2, CD52, CELA3A, CELA3B, CENPT, CLDN14, CP, CPNE7, DEPP1, DOCK11, FGFR2, FOS, FSD1, FST, G6PC1, GIPR, GLUD1, GLUD2, GPX8, GSTT2, GSTT2B, HTR1D, IFNL4, IGFBP1, IGFBP2, IL15RA, IP6K3, ITGA3, ITGA5, KCNK12, LCK, LCN15, LIPH, LOXL2, LOXL4, MAPK15, MEI1, MTMR11, NGFR, NPPC, OLFML1, OSBPL7, OTOF, PAX9, PCOLCE2, PDCD1, PRAME, RBPMS2, ROBO4, RPS6KA2, SERPINE1, SETBP1, SLC12A3, SLC28A1, SMARCD3, SNCG, SOD3, SORL1, SPINK1, SPRED3, SYNPO, SYT15, SYT7, TFPI2, TNS1, TUBB1, ZNF608

Column: Table_1.xlsx-IPA_results-Unnamed_2
Caption: +/-≥ 1.5, n=2880; this set was used for further comparative analyses (Figure S2 and **Table S1**)  Click here for additional data file
Genes (19): AURKA, C6, CBS, CCNB1, CCNB2, CCNB3, CD22, CDK1, CTH, GADD45B, GADD45G, KIF11, PLK1, PLK5, PTTG1, SKP2, TLR7, TNFSF13B, TOP2A
